Gene lists read by software from the paper's tables and supplementary files (Rummagene). Names were converted to human gene symbols, whatever the organism studied; row order is not kept.

Genes (9): BCL2, COL1A1, COL1A2, COL3A1, COL5A1, COL5A2, GAPDH, MMP13, MT-CO2
Column: bb-2023-9921.nxml-Table_S1-Gene_symbol

Paper: PMC11088901
